Gene lists read by software from the paper's tables and supplementary files (Rummagene). Names were converted to human gene symbols, whatever the organism studied; row order is not kept.

Genes (184): HMGA1, HSPD1, RPL3, MT-ATP6, FAU, RACK1, EIF3A, LARP7, RPL34, NAP1L1, MT-ND4, RPL11, SSB, CSDE1, RPS11, CALR, LAPTM4B, RPL22, IFITM1, RPL38, PTMA, PPDPF, RPL28, DNMT3B, ATP5PO, RPL8, RPL6, HSP90AB1, RPLP2, RPL32, RPL30, RPS3, KHSRP, ARL6IP1, MT-CO1, EEF1G, RPL41, CAPZB, FTL, CLU, GNAS, RPS27, H3-3A, SET, PABPN1, PABPC1, CCNI, RPS5, OAZ1, XRCC6, DEK, TUBB, RPS28, ATP5F1B, RPL15, SUPT16H, HINT1, RPSA, MT-CO2, RPLP1, PRDX1, ITGB1, HSPA8, SEMA6A, RPL10, HDLBP, ENO1, EEF2, B3GALT4, RPS4X, RPL10A, EIF4A1, RPS29, TPT1, RPL13, TMSB4X, UBC, HNRNPA2B1, TUBA1B, TOMM7, RPLP0, RPS9, ARPC2, SRP14, YWHAE, SLC16A1, RPS24, RPS3A, SKP1, EEF1A1, CALM2, PKM, SERF2, HMGB2, POU5F1, CFL1, FGFR1, RPL23A, HSPE1, RPS2, COL6A2, RPL9, COL6A1, RPS7, RPL5, ATP5F1A, RPS6, NACA, RPL21, UBB, RPS26, LSM4, FTH1, RPS16, RPL29, GSTP1, TRIM28, PPIA, TERF1, MAP1B, FN1, RPS19, MT-ND1, ACTG1, MT-ND3, H2AZ1, RPL17, RPL27A, RPL13A, RPS15A, RPS8, EIF1, KRT8, RPL37A, TMSB10, RPL14, STMN1, PLEK2, HSP90AA1, PTBP1, SERBP1, RPL12, COL1A2, SLC25A3, PAWR, RPL7, RPL35, MT-ND6, HSPA5, VIM, GAPDH, TXN, RPS27A, RPL24, KPNB1, HMGB1, NUCKS1, M6PR, ACTN1, UBA52, KPNA2, RAN, RPS17, RPS20, HNRNPA1, CLDN6, COL1A1, SLC25A5, PNISR, YWHAZ, TOP2A, CCNL1, RPN2, RPL26, NPM1, YBX1, ACTB, PSMA2, RPL4, MT-CYB, IGFBP2, MYL6, RPL23, LIN28A
Column: 1471-213X-4-10-S5.xls-Sheet1-gene
Caption: counts obtained from the hESC (Figure 1). Most of top 200 genes (unigene clusters, **additional file 5**)  Additional File 5Top 200 rows from the table HuES17_onetpmHs169hg16.xls  Click here for file

Genes (15): CNOT12, TNKS2, SIRT7, SIRT3, TERF2, TINF2, TERF1, SIRT5, TNKS, HSPA9, MORF4L1, TERT, TERF2IP, SIRT1, MORF4L2
Column: 1471-213X-4-10.nxml--Gene
Caption: the MPSS hESC data set, four of the genes had valid MPSS signatures (Table **5**)  MPSS tpm of genes reported as enriched by microarray in hESC Table 5 Tpm of genes identified as overexpressed microarray analysis of six pooled human ES cell lines. Note that most of them have high tpm values and are detected by MPSS. * – PSIP2 and PSIP1 have 3' alternate termination and distinguished by MPSS (but not by microarray); ** – PODXL: TPM for signature of class 5; 3' most signature has double palindrome and underrepresented. *** – higher expression of GDF3 was detected in other ES cells (suppl.table for BG02 and not shown). **** – expression detected in other human samples (not shown)SNRPFLAMR1RPL4RPLP0NPM1RPL6RPS24OK/SW-cl.56RPL7LIN-28/HMGIYLAPTM4BRPL24HMGB2EIF4A1TUBB4IFITM1SSBSETPSMA2SLC16A1SEMA6AKPNA2KRT8LDHBNASPSFRP2IDH1SERPINH1CRABP1GJA1TD-60PSIP2*HNRPABKRT18PSIP1*FABP5Ribo 60S L30HNPRA1 likeHSSG1 (SFRS7)GALCALUC20orf1DDX21SMSIMP-2PTTG1EPRSCCT8SEPHS1PSMA3CYP26A1CCNB1IMPDH2MTHFD2ACTCHDAC2MTHFD1MAD2L2MGST1LEFTBCCNCBRIXNME2NovelCDC2LRRN1KIF4ASTK12TDGF1HSPA4TNNT1PPATELOVL6NSPODXLPITX2ZNF117CRABP2ZNF43C20orf129NanogJade-1KIAA1573DSG2GDF3ZNF257RAMPNBR2GSH1

Genes (75): ZNF43, KPNA2, SACK1D, LEFTY1, SFRP2, CRIPTO, NASP, BRIX1, CCNC, IFITM1, DSG2, RPLP0, CYP26A1, RPL4, KRT18, DDX21, GSX1, SEPHS1, SSB, CRABP1, KRT8, NME2, SMS, IDH1, SEMA6A, LDHB, RCC2, PPAT, SLC16A1, MTHFD1, RPL7, CRABP2, SET, SNRPF, MGST1, ACTC1, SERPINH1, HNRNPAB, RPSA, KIF4A, IMPDH2, CALU, TNNT1, NPM1, MTHFD2, GAL, RPS24, RPL6, TUBB, FABP5, AURKB, TPX2, MAD2L2, PSMA3, ELOVL6, GJA1, CCT8, EPRS1, EIF4A1, GDF3, LRRN1, PTTG1, ZNF257, PITX2, HDAC2, CCNB1, LAPTM4B, PSMA2, HSPA4, IGF2BP2, HMGA1, RPL24, PODXL, ZNF117, HMGB2
Column: 1471-213X-4-10.nxml--Gene_Symbol

Paper: PMC514702
